Paper: PMC11924237
Gene lists read by software from the paper's tables and supplementary files (Rummagene). Names were converted to human gene symbols, whatever the organism studied; row order is not kept.

Column: es4c13020_si_001.pdf-5-Unnamed_1
Genes (25): BCR, CANT1, CCL2, CD69, CDON, DNAJA2, EFEMP1, ENO2, FST, FYB1, GLA, MMP7, NT5C3A, PAM, PECAM1, PLXNA4, PPIB, PRCP, S100P, SKAP2, SLMAP, SMTN, SNAP23, SRC, THOP1

Column: es4c13020_si_001.pdf-6-RILPL2
Genes (29): BOC, C1orf116, CASP7, CNDP1, CNP, CPQ, CRADD, CRYZL1, CTSF, CXCL6, DDHD2, DECR1, EPS8L2, HEXIM1, HSPB1, LRP1, NFE2, NT5C, PHACTR2, PLEKHO1, PMVK, PRKAR2A, PROS1, PSTPIP2, SNED1, STAT5B, SUSD1, TAB2, VEGFA

Column: es4c13020_si_001.pdf-7-MAN1A2
Genes (29): APPL2, ARHGAP45, C3, CDC42BPB, CPM, DCTD, DUT, FAP, GRHPR, HMCN2, HSBP1, JPT2, KHK, KIFBP, LILRA5, MITD1, NFKB1, NUMB, PFKFB2, PKD1, PLPBP, PRKG1, PTPN6, RNF41, SCGB3A2, SMAD5, TBCC, TPD52L2, ZFYVE19

Column: es4c13020_si_001.pdf-8-AMY2A
Genes (29): ACTA2, AKT1S1, AMY2B, APOA4, BACH1, CASP3, CCN2, CD99, CHMP1A, CHMP6, DAPP1, DNAJB6, EDA2R, EZR, FADD, GRAP2, GZMH, IRAK1, MOCS2, NCK2, NIT1, NUDT16, SCARA5, SEC31A, SETMAR, SIRT2, TBC1D5, TRIM58, USP8

Column: es4c13020_si_001.pdf-9-RAB27B
Genes (29): ACP5, ARHGEF12, ATP5IF1, BMP6, C1R, CACYBP, CALCOCO1, CLC, DARS1, EHBP1, ESYT2, GIPC3, IMPACT, INPPL1, MAP2K6, MED18, MTHFSD, PCBP2, PRAP1, RELT, S100A13, SCPEP1, SNAP29, SNX9, SPART, SPINK6, THBS4, TRIM25, VNN1

Column: es4c13020_si_001.pdf-10-GAPDH
Genes (29): ANGPTL1, APOH, ARHGEF1, AXIN1, CACNB3, CDKN2D, CST3, DAAM1, DBNL, DCTN1, DPEP2, FOXO1, GPC5, INPP5D, LRPAP1, MCAM, NADK, NDUFB7, NID1, PDE5A, SPINK1, STC2, STK4, TBC1D23, TBL1X, TFF3, TJAP1, TNFRSF9, TWF2

Column: es4c13020_si_001.pdf-11-MTSS1
Genes (29): ADA, APRT, CCL17, CCL4, CD40LG, CIAPIN1, COCH, DOK2, DTD1, GRP, HS3ST3B1, IL32, IPCEF1, KLK14, LAT, LPL, LTBP2, NOTCH1, NPY, OLR1, PLXDC2, PON3, PPP3R1, PTRHD1, ST13, THTPA, TNFRSF8, VTI1A, YES1

Column: es4c13020_si_001.pdf-12-PCDH1
Genes (29): ADAM8, ADGRF5, ANGPTL3, ASPN, BAG6, CA14, CCER2, DKK1, DYNLT1, EIF4E, GDF15, GDNF, IGFBP4, IL31RA, LEFTY2, MPI, PCYT2, PLXNB3, PRKAR1A, PSAPL1, REG1A, S100A12, SPARC, SULT1A1, TLR1, TRAF2, USP25, VAV3, WWP2

Column: es4c13020_si_001.pdf-13-BID
Genes (29): BANK1, BPIFA2, C8B, CHAC2, CMIP, COL6A3, CPA1, CPVL, DAG1, DNM1, DOK1, EFNA4, EGFL7, EIF4B, FCGR2A, GCC1, LDLRAP1, RABGAP1L, RWDD1, SERPINH1, SIAE, SUGT1, TGFB1, TNFRSF12A, TNFSF13, UMOD, VSIR, ZBP1, ZBTB16

Column: es4c13020_si_001.pdf-14-NT5E
Genes (29): ARHGEF10, B3GNT7, CA12, CCN4, CHRDL1, CYTL1, EGF, ERBIN, F11R, FCRL5, GALNT2, HSPG2, IRAK4, KAZN, LAIR1, MAPKAPK2, MARS1, MINK1, MTSS2, MUC13, NID2, SAMD9L, SDCCAG8, SPINT2, TACC3, TNIP1, UFD1, VSNL1, XG

Column: es4c13020_si_001.pdf-15-ASGR1
Genes (29): ADAM23, ARSB, AXL, BAG3, CAMSAP1, CCL24, CES3, COMT, CSTB, CXCL1, FAM3C, GH1, GMPR, IKBKG, IL13RA1, MIF, NARS1, NCS1, NEXN, NHLRC3, OTUD7B, PPY, PVALB, SBSN, SERPINE1, SERPINE2, SMOC1, THPO, TNFRSF4

Column: es4c13020_si_001.pdf-16-MYH9
Genes (29): ADM, CETN2, CLEC4A, CRIP2, CTHRC1, CTSE, CTSS, EBAG9, ENO1, ENPP7, ENTPD6, ERMAP, HEG1, IFNLR1, JAM2, LYN, METAP2, OSM, PDGFA, PLAT, PLAUR, PPP1R12A, PRND, RBPMS2, RHOC, S100A11, SCRG1, TIMP3, USO1

Column: es4c13020_si_001.pdf-17-STAMBP
Genes (28): AKT2, ALDH3A1, ANXA11, C1QTNF1, CCDC80, CD93, CIRBP, CLMP, CLSTN2, CNST, EEF1D, ESAM, IL2RA, ITGB1BP2, LPP, MANF, NAGK, NRGN, PCSK9, RAB11FIP3, SCARF1, TAX1BP1, TIPE2, TNFRSF10B, TNFRSF1A, TRIM5, VGF, WASF1

Column: es4c13020_si_001.pdf-18-DFFA
Genes (29): AARSD1, ACOT13, ADIPOQ, AHNAK, AMIGO2, BMP10, BRAP, CCL22, CLEC11A, COLEC12, DLK1, EDN1, GIT1, HEPH, HSPB6, ICA1, LGMN, LMOD1, MMP8, MVK, OGA, RET, SELP, SH2B3, TAFA5, TFPI, TNFRSF19, TOP2B, VEGFC

Column: es4c13020_si_001.pdf-19-CPXM1
Genes (29): ANGPT1, APP, ARF6, ARFIP1, CCL28, CCN3, CDC37, CLIP2, CPPED1, CXCL9, ESM1, FABP3, GPI, GZMB, HARS1, IGFBP6, IL15, INSL5, MARCO, NAA80, NFX1, OPHN1, PCDH17, PDGFB, PDLIM7, PRKRA, SMNDC1, TNFRSF11B, YWHAQ

Column: es4c13020_si_001.pdf-20-OTUD6B
Genes (29): ADAMTS15, APOL1, APOM, AZI2, BACC1, CALB2, CD28, CD70, CDKN1A, FCRLB, GAS6, GPNMB, HPCAL1, IL16, MXRA8, OGN, PDZD2, PLCB2, PPP1R9B, PRELP, RNASE10, RRM2, SEMA3F, SMAD1, SPON2, TGFBR3, TRIAP1, VPS37A, VTA1

Column: es4c13020_si_001.pdf-21-PAG1
Genes (29): AP1G2, CASP8, CHRDL2, CXCL12, CXCL3, CXCL5, DTNB, F2R, F3, FAM3B, GMFG, HBEGF, HGF, HPSE, MAPK9, MEGF10, MMP1, MMP12, MYOM3, NOS3, PPBP, PRTFDC1, PTGR1, SHISA5, SHMT1, SOST, SPINK4, TNFRSF1B, TPP1

Column: es4c13020_si_001.pdf-22-SIT1
Genes (29): ADGRE2, APOC1, BIN2, BLOC1S3, CALCOCO2, CCL3, CD5, CFD, DIABLO, FUCA1, GDF2, GP6, HMBS, LACTB2, LAP3, LGALS4, MAP3K5, MDK, NBL1, NPM1, PLA2G4A, SERPINB6, SERPINB9, STX8, SYAP1, THBD, TIMP1, WFDC2, YAP1

Column: es4c13020_si_001.pdf-23-ANGPTL2
Genes (29): ADAMTS4, CASP1, CLEC7A, CNTN4, CPXM2, DDAH1, EHD3, ELAC1, FABP4, FAS, FKBP14, GNAS, IL1RN, IL20, OPLAH, P4HB, PDLIM5, PI3, PRDX5, PTPRB, REG3A, SCRN1, SMOC2, SPARCL1, TARBP2, TNC, TXLNA, UXS1, YARS1

Column: es4c13020_si_001.pdf-24-LGALS1
Genes (29): ANGPTL4, ANGPTL7, ARB2A, CD300LG, CD59, CFHR5, COL15A1, COL9A1, DGKA, EIF4EBP1, ENTPD2, ERBB2, FUT8, GCG, GLO1, GPR37, HAVCR2, HS1BP3, ITGB1, KYAT1, LAT2, LAYN, MGLL, NFATC1, PBLD, PCDH12, PPP1R2, TMEM106A, VASP

Column: es4c13020_si_001.pdf-25-TMSB10
Genes (29): AFP, AHSP, ANXA1, APBB1IP, BCL2L1, C6orf58, CA13, CA3, CCL14, CD99L2, CEP170, CGREF1, EVI5, FBP1, FKBP5, HSPA2, IGSF3, IL1RAP, ITPR1, LCN2, LY6D, MPIG6B, PF4, RSPO1, SCARB2, SPRR3, SSNA1, TMED8, VPS53

Column: es4c13020_si_001.pdf-26-ADAMTS13
Genes (29): AKR1B1, C1S, CAPN3, CCL13, CD40, CMC1, COL2A1, COMP, CRKL, CST5, CXCL16, DTX3, EIF2AK2, ERP29, GLB1, ICAM5, IL22, LACRT, LPO, LZTFL1, MYL3, NAPRT, NFASC, NPPC, PON1, RGMB, RNF5, ROR1, TINAGL1

Column: es4c13020_si_001.pdf-27-ADAMTS1
Genes (29): APLP1, AREG, ASRGL1, ATG16L1, BAMBI, CCL5, CD14, CEP85, CLEC1B, CORO1A, CRACR2A, ERBB4, GALNT10, GOLGA3, GP1BB, IGSF21, IL7, ITGA2, LMNB2, LTA4H, MAVS, MCFD2, MESD, POLR2F, SCT, SDC4, SEMA4C, TBCB, TP53I3

Column: es4c13020_si_001.pdf-28-IL6ST
Genes (29): ADGRD1, ADGRE5, BCL2L11, CASP2, CD63, CDSN, CHCHD10, FGFBP3, FRZB, GGACT, GOPC, GP5, GRN, GYS1, ITGAV, MB, MFAP5, MGMT, MINDY1, MYBPC1, NUB1, PALM2AKAP2, PIK3IP1, QDPR, RANBP1, REG1B, RGCC, SFRP4, TNFSF10

Column: es4c13020_si_001.pdf-29-CSPG4
Genes (29): ATRAID, BDNF, C9orf40, CAPG, CCL7, CCL8, CTRB1, DAB2, DPP4, DXO, EIF4G1, FABP1, FGL1, FIS1, GASK1A, GFER, ITGAL, MAP4K5, MSRA, NECTIN4, NT5C1A, OBP2B, PENK, SCG2, STAT2, TGFA, TGM2, TNFSF14, VWF

Column: es4c13020_si_001.pdf-30-XIAP
Genes (27): ACP1, AMBP, ANXA2, APOA1, CA2, CD163, CEACAM21, CLPP, CPA4, CRIM1, CXCL13, ELN, EPHA2, FSTL1, IL17RB, LAMA4, LILRB1, LRRC25, MTIF3, MYOC, NGF, NLGN1, NUDC, PDAP1, S100A4, SORCS2, SPOCK1
